Paper: PMC9742441 (part 2 of 2)
Gene lists read by software from the paper's tables and supplementary files (Rummagene). Names were converted to human gene symbols, whatever the organism studied; row order is not kept.

Column: Table1.XLSX-iPS_merge_MAST_2-Unnamed_0
Caption: Click here for additional data file
Genes (665): MRPL36 TKT UFD1 NDUFAF4 PNISR POLR2F HBD CITED2 ERH MT1H MGST1 SSRP1 PRICKLE1 TP53 ARL4C PPP1R14B MRPS9 CALM1 CLDN3 TUBB2A WSB1 LTBP4 HSPE1 TXNDC17 N4BP2L2 RBPMS2 RPL22L1 NANOG SKIL LMNB1 DCAF13 RANBP1 FGFR1 PRR14L PRDX4 GPC4 COL6A1 MYO1E MEX3A PPA1 PSMA2 EIF3J BST2 KLHL7 CCNG1 LRIG1 SNRPG CFL1 PTPN4 GOLGA4 NDUFS3 POLR2L BPTF EEF2 NTS FBL SF3A3 IFITM2 COL9A3 SESN3 DDX24 HNRNPD KRT18 CLU ZNF292 ANP32E ZNF322 DKC1 OCIAD2 PSMA1 LDHB IDH1 TUBB4B FKBP3 PLPP1 NTMT1 CORO2A SNRPC FST NASP SEM1 EEF1E1 DPYSL3 SERPINH1 DDX21 PSMC1 JPT1 TXN ZNF644 KMT2A UCP2 UQCRFS1 TACC3 EIF2S2 LRRN1 RBM8A L1TD1 MRPS15 FZD2 AFDN CALM2 PSMD7 YWHAQ FZD3 CXXC5 AP2S1 DUSP6 VDAC1 CSNK1E CDH1 POR ABCE1 ZFP36L2 HDDC2 CACYBP TCEAL8 PSMC4 DENR DDX17 RPUSD3 SOX4 MSH2 ZIC3 APRT IER2 DRD4 YARS1 RPL35 PTGES3 LIN28A AIMP2 CRABP2 KRT8 BRI3 PCSK9 NOLC1 CAMLG NOP16 VSNL1 THYN1 ATP5F1C SIRT1 EIF4A1 DYNC1H1 SNRPD1 INSR PODXL NARS1 CMAS VCP SOCS1 FABP7 SLC39A14 AURKAIP1 NIFK CCT7 ACLY TOMM7 GSPT1 TRAPPC4 PAK1 CCNB1 PNN U2SURP ACVR2B NOTCH3 HNRNPH3 SRSF3 UQCRQ SRP14 PSMB2 LAMA5 IER3 PSMB1 PCDH18 LSM3 RND2 NPC2 EIF1AX SSBP1 MRPL47 POLR2G KANSL1 DCUN1D5 PTGES2 APOE MCM5 SOX2 PDAP1 BICD1 PNRC1 CDC123 APLP2 LIMCH1 ATP5MK TRIM28 CDKN3 TUBA1B C1QBP NME1 B4GALT4 PFDN2 SYNE2 BUB3 LCK AUTS2 FGFBP3 NPTX1 EXOSC3 LYAR USP44 RPA3 PSMD2 RBM47 GAL FEZ1 CLN8 PRRT2 CLSPN TOMM5 MCM7 P3H2 CDC26 IDO1 THY1 ARGLU1 HSPA9 CTXN1 MYC MAL2 CACNG8 SUMO1 TMSB4X CGNL1 ZMYND8 TOP1 CALD1 FSCN1 ZNF638 GNPTAB SEC61G SAT2 BANF1 FGF2 SAMHD1 REST ZNRD2 RUVBL1 MT-CO1 RABGAP1L BTG1 TIMCC S100A11 BZW2 ARID1A UCHL1 ZFAND5 TXNL4A ACAT2 SMIM14 CD99 TNRC6B NQO1 NHP2 NES IRX2 NOL7 PDCD5 BOLA3 FABP5 NDUFB10 ENO1 SNRPA1 PRDX3 HSPA4 TPM3 MRPL51 CKB PSMD4 TMEFF1 IMP3 NHSL3 COPS3 DSP PRDX1 CDC20 AKR1B1 SNRPD3 FDPS UBE2S AARS1 FILIP1 UBE2N MT1G ASS1 GULP1 SDF2L1 GAS6 EIF4A3 STX16 CSTB PDPN PHLDB2 PSMC3 MRPS26 TERF1 VIM KDM5B MT2A EIF5B FARSB TAGLN TNNT1 CYP2S1 DDX1 TRIM24 CHLSN MRPS23 MT-ND2 EIF2S1 HK1 PTPRF NDUFB3 HSPD1 ANP32B GNL3 TIMM50 SFRP1 ELOC TSN SERBP1 PSMD8 DNAJA1 BNC2 CYC1 TRIM27 SKP1 ENSA SCG3 PSMA5 SYT6 TXNL1 CBR1 PARK7 GGCT CLDN6 OTX2 PSMB5 NPM1 AKAP1 TUBA4A MED14 COBL C1orf21 PPP1CA LDHA HNRNPAB SLC4A7 AKIRIN1 SNRNP40 RND3 RTCB LPP CKS2 CHORDC1 SFRP2 PPIB PUM3 GART PSMD14 TPM1 HSP90AA1 NUCLEOLIN EDIL3 PPIA ID2 GANAB PSAT1 ELOVL6 GLTP RTRAF NDUFC2 CIRBP EMG1 MACROH2A1 NUDC PPDPF GCSH PBX1 SLIRP HNRNPM PHB1 LZTS3 CCND2 ATP5MC3 NUDT15 NDUFAF8 DST SPRY4 FKBP4 PPM1G MRPL12 NDUFS6 ADSL AK4 TOMM6 LUC7L3 PSMA7 ID4 XRCC5 FZD5 SSB CCT2 MICOS10 PPP1R3B REXO2 MCM6 ATP5MJ USP9X LAMB1 UBB AURKB LSM6 POU3F1 IMP4 TUBA1C FSTL1 POLR3G AASS TUBB2B EIF6 TRMT112 CTSV HMGN1 CDK1 SNRPB ARF4 NME2 DDX18 FASN FGFR3 BZW1 MTA3 SCAND1 CYP51A1 EEF1A1 LGR4 HMGN5 HMGB1 LIN28B ODC1 MVD RHEB PFN1 APELA EIF4EBP1 NIPBL GADD45GIP1 CCNA2 XRCC6 POLR2J3 BCL11A PAICS NAA50 SLC7A5 CYB5A SOD1 PTAR1 ID3 PABPC4 MFGE8 DDR1 TMEM64 TTYH1 HSP90AB1 PLEKHG4B EBNA1BP2 GPC3 ID1 LIMD2 MYL12A RSL24D1 SLC16A1 ATIC NUTF2 SCD SUB1 MORF4L1 POU5F1 SNU13 DMAC1 KRT10 ROMO1 BNIP3 TOMM40 BEX1 MCM3 DCTPP1 SYNCRIP NFE2L3 SLC1A5 GSTO1 HMGCS1 PA2G4 ENY2 SUCLA2 AHSA1 SNRPE EIF4G1 USP9Y BASP1 EIF3I CCT3 TBCA UBC ATP5ME PSIP1 TCF7L2 MFHAS1 PPIF EIF3M SNRPB2 MT-CYB ERG28 SF3B6 PSMA6 CCT6A PHACTR2 LENG8 TMSB10 MT1X ABCA1 CAP1 PSMC5 JAG1 RDX GTF3C6 EIF4E FDFT1 CUZD1 FRAT2 UGP2 DEGS1 TUBB RRP1B GMNN MRPS34 PEG10 ILF2 PTMA CSE1L KPNA2 HMGN2 MAD2L1 UBE2C PAK1IP1 PCNA ARPC2 MARCKS OLFML3 PRKX CMSS1 HLA-C TMED2 EPRS1 MRPL3 RAN PSMC2 RIF1 AKAP12 CCT5 IDI1 FRAS1 KCNK12 ETV5 CACHD1 WDR43 ENOPH1 ETV4 TUBA1A GMPS RAC1 SEMA6A S100A10 CCDC85B CDKN1C MRFAP1 SPATS2L RPS26 HNRNPA3 MRPL21 IGDCC3 GLRX3 NAE1 ETV1 MRPL13 FGFR2 SEPHS1 TIMM8B NSD1 GJA1 PSMA4 DDIT4 GDF11 B2M TMA7 PYCR1 PKIB SNRPF NPM3 ABRACL MSI2 IVNS1ABP POMP CLIC1 SNRNP70 SERPINB9 GOLGB1 ZNF814 YWHAB MARCKSL1 PSMB7 PLPP3 BOP1 H2AZ1 FZD7 CYCS ALPL HNRNPA2B1 ADRM1 ZIC2 PYCR2 SRSF7 NUDCD1 B3GNT7 BRIX1 DBI CAPZB TOMM22 ADGRV1 PRMT1 MYL12B DHRS3 EMD SRM PSMA3 ANKRD12 RRM2 MRPL19 PSMD11 ADH5 ATRX PSMB3 DPPA4 KAT7 GPRC5B FBXO2 NOP10 SOX11 EIF5A AP1S2 RAB13 FGD4 SUPT16H ARID1B

Column: Table1.XLSX-iPS_merge_wt_vs_ko_markers-gene
Caption: Click here for additional data file
Genes (75): MT-ATP8 SLC7A5 VIM SNRPB2 WSB1 MVD ACLY COPS9 TOMM20 RPL41 ATF4 RPL38 TAGLN MT-CO1 RPS27 ERG28 NPM1 IGFBP2 SLC7A11 RPS26 LMNB2 LDHA BNIP3 HMGCR TOMM5 AASS PSAT1 ACAT2 RPS21 EIF3J PEG10 RPL39 ATP6V0C RPL3 PNISR ATP5F1E HMGCS1 RPS29 CYBA FADS2 TUBA1A HBD PKIB ARLN RPS10 RPS9 MAN2A1 POLR2L FDFT1 RPS28 ARF5 IFITM1 SCD MT-ND4L CRABP2 SLC1A5 DPYSL2 ATP5MK RPL36 ATP5ME TMA7 MT-ND2 PGK1 DDIT4 CKS2 MT-ND3 DHCR24 APOC1 EIF4A2 EIF2S2 TOMM7 FAM162A EIF3A ACSS2 SEPHS1

Column: Table5.XLSX-CM_traj_diff_3clusters-gene_short_name
Caption: Click here for additional data file
Genes (1499): SERTAD4 NFASC HSPB3 RAB3B CDK1 ENC1 CKS1B SNAI1 LTBP2 CXXC5 SPNS2 FNBP1L CNN2 PARPBP TRPC4 UGCG PSMC3IP IER5L SCUBE3 TRHDE COL12A1 PMEL EHD2 ARSI EPHB1 GAL MFAP2 SERPINE1 ABI3 NDC80 UFD1 SLC22A16 DNAJC15 H1-0 PPP1R15A CXCR4 MAD2L1 ITGB8 TMEM255B TPM4 PLK1 HOXB6 PRR16 ACTG2 CNTNAP2 PLXNA4 DNAJA1 HOXA7 STING1 WFDC2 CRMP1 CDC25C LIMS1 NMU ACOT7 RTKN2 ITM2C FUT8 MYO1D PTGER4 PPP1R3A CIT BLVRB C1orf105 EGFL7 S1PR5 FBLN2 GFOD1 CD9 SMC4 TPX2 GHRH ADAM12 HES6 SMC2 TFPI2 SLITRK5 CENPF FRZB GADD45A LEFTY2 FJX1 SPRY1 PTGIS NUF2 OSGIN1 LIMCH1 FEZ1 RAB31 DNAJB1 SBSPON ANXA5 SH3GL3 CPE GINS2 ADAMTSL4 SEPTIN11 HOXA5 IRX4 GATA2 TMEM215 C7 TTK NUP62CL PTPRZ1 ARHGAP11A SEMA3D CACNG4 HMGCR PCDH10 CORIN NABP1 HMGN2 PLAT CCND2 ROBO2 GSTP1 DCBLD1 IRS2 KCNMA1 TOP2A L1CAM SLC44A1 GATA3 CNRIP1 TALDO1 LHFPL6 GABRB2 SNAI2 EPS8 SGCG CACNA1D AHNAK ACTA1 ARID5A CMTM7 CREB5 TAF1D IGFBP6 ANK3 CD200 S100A13 LMO2 TSPAN11 DNAJC3 CENPH FSCN1 GEM EFNA5 FBXO32 FAM43A MYL12B GALNT6 IFFO2 TSHZ3 JPH1 PTPRN SPC24 NTRK2 SPHK1 AIF1 ADGRG6 HS3ST3A1 DDAH2 BAX NUDT1 GDF7 NKAIN4 IKBIP FEN1 PDIA6 MAB21L2 RECQL PLS3 MYH7 SAMD11 TMEM243 FLRT2 BHLHE41 XRCC4 ITGAV TP53I3 ERBB3 KRT7 TEK CRABP1 CDCA3 CSRP3 FXYD1 UBASH3B MEST HOXB2 TAC1 PTCHD1 TMEM54 S100A8 EVA1B STAC TMEM97 NEDD9 ANXA2 MMP23B COL5A1 CDH3 TNFRSF9 ETS1 BRIP1 CRB3 FRMD3 NEU1 PIF1 ZNF93 LRRC8A COL5A2 PBK SLC3A2 PPARG HMGA1 KRT18 PCDH8 BAG3 CLDN6 RHOU MYH11 CAV2 ALKAL2 SDSL HRC EIF2AK4 ARHGEF40 MB SAMD14 TUBA1C TLE1 CLIC1 BUB1 GMDS ECT2 PRRX1 ANGPTL1 TIE1 ENG KIF11 MVD ELOVL1 TKT MXRA5 PCSK5 CDC20 CCN2 COL9A3 AP1M2 P3H3 KCNK1 BRCA2 MAP1LC3A ISG15 BMP1 C12orf75 CCL2 TNNT1 HEY2 CD55 INKA1 LSAMP CLDN7 SULT1A1 FAT3 SGK1 RRBP1 TBX2 KCNIP2 ACTC1 SKAP2 PRSS35 KCNG1 LAMB1 ADGRF4 SPDL1 DSC3 EPCAM RIMS1 SLC7A5 CXCL16 TNFSF15 CCNB2 UBE2C DUSP23 TOX3 SKIL CTSB ACTG1 LYPD1 SULF1 IGFBP5 TFAP2A CLTA DTL CLDN11 HJURP ITPR3 WT1 ADAMTS5 CDCA5 ITGB4 SYNPO2L RAP1GAP2 CCN1 ACTB RAMP1 PLAUR SGO2 DYNLT3 HMMR ADAMTS9 PDLIM4 CCSAP PPIB EPAS1 NAV1 FKBP7 BRCA1 GBP4 VAMP8 NRIP3 TWF2 RCN2 KIF23 SGO1 FBXL22 FKBP14 CRABP2 NCAPG ITIH3 KCNQ2 DUSP4 HOXB7 PRSS8 KIF18A HLA-B SLC43A3 NPM1 SLC14A1 FCGRT ZNF703 EFEMP1 TSPAN32 FZD2 F2R EPB41L2 TMT1A NQO1 ESCO2 LRRC4C IGFBP3 FBN2 ELK3 CHRM2 PXDC1 SYT1 SHISA5 ST3GAL5 COX7A1 PRR5L EBPL CCNG2 CCPG1 LCP1 GRIA4 HLA-A ANGPT1 ALPL DDR2 HSPG2 EPS8L2 ITGA3 FOSL2 GTSE1 SHISA9 SPC25 VASP PSRC1 CKAP4 TRIB3 RAB13 SNCAIP EPHA3 SDC1 STAT4 CMTM6 TMBIM4 HES1 ACSM3 DNAJB9 PRNP CDCA2 H1-5 KPNA2 SKA1 MATN2 SNAP25 NNMT BGN MSN WIPF3 TRH RFC4 F2RL1 CENPK CHEK1 LMNB1 GBP2 TINAGL1 SFRP5 FAR2 TAGLN TNFRSF12A SORBS2 ZFAND2A NMRK2 GNG11 MTX1 MYDGF RAI14 SEC24D NR4A2 LRAT ITGA11 FLI1 TBX18 TUBB3 CYBRD1 MDFI SMPX PGRMC1 TAFA4 DSCC1 TNFRSF1A TMSB10 IL6ST ACTN2 TXNRD1 PHLDA3 HELLS PTK7 STK38L NRGN CALM1 CRELD2 PCDH11X GMFG KCNS3 AP1S1 SLC6A6 TMEM255A SERTAD1 CENPU NPY CDC42EP5 CTSL HCRT SLBP BMP10 IL7R MYH6 RAD51AP1 PRUNE2 ART5 EMILIN1 MYH9 GABRG3 SMURF2 IFITM2 RUNX2 MCM7 OLFM2 ICAM1 FAM89A CERCAM ATP2C1 KLF4 RGS2 ZFHX4 SH3BGR PENK SLC2A1 MYLK3 ACTA2 LRRN1 GAP43 COL25A1 PIMREG ATP10D SUCNR1 NGFR PRAG1 CASP4 NEFM MYO10 AQP3 NKD1 EXOC3L2 P4HA2 FHL1 RAB32 H2AZ1 LAMP5 CDH11 PXDN HOXA3 HOXC6 GYPC LITAF HES4 TMEM35B CXCL14 CPA4 FSTL3 CAP1 SNCG CKS2 TPM3 MELTF FHL3 MYZAP RRAS SEZ6L2 TRIM55 EGFL6 THBD EDIL3 SRXN1 ADAMTS1 TTLL7 PDIA3 PTMA ECM1 FANCD2 ADAMTS20 TSPO MMP2 GPRIN3 PPME1 CCDC178 NEIL3 GULP1 EPHA2 SCN7A CAPN2 PITX1 C11orf96 HHIP SLC7A4 OSR1 MAOA DDAH1 LHX1 EXPH5 VIM GLRX RFLNB DUSP1 DNER HECW2 TACC3 BNC1 DEPDC1B BASP1 AMIGO2 SMAGP CAVIN3 IRX3 TSPAN5 COMT PYCARD EFHD2 ELOVL2 PLXND1 PTX3 GCLM ADGRL4 MASTL PDGFRB FZD1 PROCR PRR11 XKR4 SLC22A3 PRCP MCM10 HMOX1 APOA1 LAMC2 HOXB9 LAYN RAP1B HMGN1 CRYAB P4HA1 SNRPD1 SPOCD1 ATF3 DERL3 PHACTR1 A2M RAC2 NEK2 RGS5 OSMR PMEPA1 CALB2 KDR LIMD2 GPR22 GABRP MELK FAM89B UACA TLE4 GALE APCDD1 SULF2 TCIM EDNRB PHLDB2 MAFF SOX9 NUSAP1 THBS3 CRIM1 GADD45B SQSTM1 IQGAP1 DGUOK SERPINA3 ANOS1 STXBP6 SMS FTL SLIT2 SMOC2 HSPA5 MMP16 VSNL1 MID1 CCDC80 HLA-E CORO1B MMP28 CCN4 HSPH1 TMEM87B EFNB2 CREB3L1 PLAGL1 SPHKAP KIF22 TUBB4B ZWINT SH3TC1 CDH6 ID3 SLITRK4 MKI67 PRRX2 EGR1 HOXA2 CHAF1A LGALS1 TRIP13 DDIT3 SACK1D IVNS1ABP ERG28 MGARP UHRF1 CST5 ALCAM LHX2 LPAR1 REXO2 SLC16A2 CFI COXFA4L3 RAP2B ECSCR LIPH SOX4 JPT1 PDLIM3 KLF6 GBP1 PDIA4 PHLDA1 RARRES2 MEIS3 MAFB ISL1 IGFBP4 TCAP ST6GALNAC5 CAV1 DCN NOTCH4 LGI2 UNC5C MND1 SFRP1 ASB2 VASN BMP6 HLX LGALS3BP POC1A NRP2 OXTR MAN2A1 LRRC17 SHISA3 NRK GPSM3 ACTN1 NBL1 APELA JADE1 MSX1 CENPE MARCKS PPP1R18 KDELR3 DLK1 RHOC LAMB3 CDC45 DEPDC1 GGH RBM3 ABRA RBM47 ENTREP1 PLAC9 CORO2A LOXL2 CSRP1 CACYBP COX6A2 APOC1 ULBP2 ITGB1 STAR CAVIN1 FSTL1 ODAPH MGLL LDHA TMEM40 CTH SCG3 FGD5 UCK2 MCM5 HIC1 UPP1 KIF1A SDC2 HKDC1 SERPINE2 BHLHE40 KIFC1 TCF21 TMEM200A GPR176 GRIN2A TMEM151A CENPW NDRG1 TYMS VWDE MOXD1 SDF2L1 HSBP1L1 ETV5 SRM CAMK2N1 PMAIP1 HSPB2 NRXN3 VCAM1 IFITM3 EMILIN2 GPRC5A ADGRG1 CARD11 TMSB4X ERAP2 LRRC49 CRTAP UAP1 AFAP1L2 ID4 ASPM GNAI1 KIF4A HAPLN3 FRMD6 UBE2S HS3ST3B1 TIMP1 TWIST1 CLDN4 PTPN14 LMOD2 FOXP2 PLPP2 PAPPA TGIF1 ITGA1 CDH13 FTH1 BCAR3 PRR15 SH3RF1 TFPI SYNJ2 SPARC SAT1 MN1 VAMP5 STK32B PLPP4 DSC2 COL1A1 COL4A1 RANBP1 GREM1 PELO BDNF CRISPLD2 ENDOD1 DTD1 SERPINB9 MAP2 RPRM CCDC184 CLSTN2 HEYL JAG1 SPAG5 TIMP3 TCEAL2 SERP1 DNAJC1 KIF2C MXD4 FLNA RFC2 LARP6 CD44 C6orf141 NPW ACTN4 BAMBI ERRFI1 HAS2 FOSL1 KIT PITPNM1 CPXM2 KIF18B ITGA2 IGF2 MBP ALOX5AP OCLN PLN TSPAN14 LRRC75A KIFC3 RGS10 RPL22L1 HOXA4 NOTCH3 MYL12A IGLON5 MME SRPX2 PFN2 RPS27L PDLIM2 FHL2 DAB2 MASP1 TAGLN2 FOS MYC CDKN1C PTN SPP1 TCEAL7 RHOB FKBP1B SLC7A7 COL6A3 FN1 POGLUT3 CDH1 RGL1 PEG10 RACGAP1 ASPHD1 HIVEP3 FLRT3 JUN PEAR1 AIF1L HBEGF CARD16 TUNAR LOX NCCRP1 GJD2 FBN1 SPINT2 SLC7A11 AKAP12 SEL1L3 NT5E NPNT MIA CALCA FRMD4A INHBA SH2D3A LPAR6 NR2F2 QPCT QSOX1 MGST1 CRIP1 STMN3 DUSP5 VRK1 FOXD1 TPBG SPATS2L LIPA SESN3 CDCA7 RAB3C NENF LBH ARL6IP1 SLFN5 PHLDA2 GOLT1B MIS18BP1 COTL1 SH3BGRL3 TRAF4 S100A11 FBXO2 S100A4 AREG BUB1B G6PD ADGRA2 TUBA1B LRIG3 CYTL1 FAM111A SEC11C SERPING1 IER2 FOXS1 EPHB2 KIF5C LMCD1 JUNB EPHB6 UGDH CEP55 CARD10 EMP3 CDKN2B ADCY5 SYT10 GINS4 NR2F1 HSPA6 ZNF581 PLEKHN1 RGS16 G0S2 SEMA6A TCF19 GNAI2 EMP2 MXRA8 GJA5 LSM5 PTHLH PLCXD3 SPSB1 TK1 PLK2 NPPA MAL2 SOCS1 NCAPG2 OSTC CCDC85B INAVA CYBA DLX2 ORC6 NET1 OLFML3 PPP1R1A RASD1 FOXM1 C3orf70 TNFRSF19 CLU SSR2 COL6A2 SRSF9 CALN1 TUBB HSD17B11 TGFBI CDT1 SLC16A12 MFGE8 ARHGDIB KNSTRN RRM1 PYGM STRIP2 DHRS2 HABP4 COL3A1 S100A10 AKR1C1 DKK1 TRIM38 TXNDC5 HS3ST1 TTYH1 LIMA1 DTYMK AXL CSPG5 CKM KIRREL1 CEBPD CDKN3 POU2F2 TAPBP CDC6 NUAK1 H3-3B ARPC5 BCAT1 TNFAIP3 STRIT1 DDIT4 PDGFB NEFH SLC18A3 LY6E COL8A1 STK17B HMGA2 TMEM154 RBP7 IRX2 PKP3 CDCA8 CTHRC1 ATP2B1 STC2 HOXB4 CRHBP RIMS2 RFC3 MYRF WNT2B FBLN1 ESRP1 TRIL ITM2A PNP VCAN RAB34 LUM NCAPH GSTO1 TGFBR1 PCOLCE AHNAK2 PRTG TM4SF1 CD248 PLAU CAMTA2 SSC5D SELENOM JPH4 FLNB NTS SOX3 GDF15 C1orf21 PTTG1 NUAK2 ARID5B ABRACL DPPA4 S100A3 NAV2 ANKRD1 B2M CRIPTO PFN1 OIP5 RFTN1 GPM6B BAZ1A MEF2C IL13RA1 EPPK1 NRP1 VMP1 CNTN5 GALNT3 IER3 MYOCD TGFB1 DNAJC9 PCNA CENPA MACIR DNAJB11 ESAM PTGR1 FOXC2 MYLK NFKBIA GLIPR2 GCNT1 PLK4 CLSPN HOPX HYI NFKBIZ PID1 NHERF1 NEK6 FITM1 CYYR1 TGM2 IGFBP7 MMRN2 PIEZO2 LPCAT2 PTPRH NFE2L3 CYGB ALX1 TLR4 PKMYT1 NTM DSEL BATF3 KCNE4 VGLL3 TNC GPX3 FILIP1L PTBP1 SPX FGF18 SYNE2 GPC4 KIF20B SH2D3C CMTM3 PGLS GFRA1 ITGA8 CASQ2 CPNE2 PITX2 RELN MED10 HMGB1 RUNX1 GPC3 HLA-C CMYA5 HOXC8 MTCL1 BIN1 ITPRID2 LURAP1L CCNA2 NIBAN1 ITPR1 IL11 MYH7B ARHGAP18 DCX BST2 CALR PTGER3 CLMB SPON1 MYL7 SHCBP1 SPINT1 RRAD BEX1 ANO4 NANS NECAP2 GLIPR1 TPM2 ETV4 UCP2 RGS4 BAALC SERINC2 H2AJ MMP9 POU5F1 MYOF CCNB1 CXCL12 OCIAD2 TUBA1A TCF4 HOXB8 MFAP4 TNFRSF11B H4C3 BMP5 BMP4 CADM1 STMN2 ARL4D SMYD1 S100A6 ITPR2 RELB HSPA1B PRSS23 NEFL PCLAF TRAF5 NGF L1TD1 RAMP2 FLT1 EIF5A SHC1 SYNPO CLDN1 CDKN1A HEXB FGF12 GDNF HAPLN1 MT2A FLNC MARCKSL1 UBE2T KITLG SLC39A1 RND3 ANGPTL4 CD59 TMOD3 NCAPD2 GDF6 TUBB2B MYL2 PCSK9 WNK4 GAS1 EDN1 SPOCK1 CALD1 DPYSL2 SHISA2 EGFR CEND1 TXN PCDH17 PDLIM7 ACAT2 NUCB2 CLMN PPP1R3C PLP2 ZNF706 STMN1 PODXL FABP5 MIS18A TNFAIP2 VGF MMP14 F2RL2 SKA3 KIF14 CDCP1 MAP3K7CL PAM CCND1 DGKI FXYD5 KCNK6 KRT8 AFAP1 NCF2 FGF5 LAMA4 TNNC1 ID2 PGAM2 PCDH1 KRT19 BMP7 RAB33A RASSF1 ARF4 RAB27B KRT81 NPR3 PLIN2 OGFRL1 MAMLD1 ARPC1B SCN9A POSTN S100A16 GLA COL2A1 RNF212 ADPRHL1 FOXC1 ENAH FAM114A1 CCDC3 NPR1 CYP1B1 BLM ITGA4 BMP2 ASF1B APLP1 LRRTM1 SERPINH1 RAB25 HMGB2 LRRC10 TUBA4A LAMA1 LDB2 ADAMTS6 LRRN3 EBNA1BP2 MCUB PRKCB SRSF7 CDK2AP2 TWIST2 H2AX SPRR2F NPPB GUCY1A1 MYBL2 RGCC PPP1R14A PRC1 DEPP1 MANF ST6GALNAC3 ARL4C IFI16 PTPRF TRPS1 CAPG IRF6 CSRP2 FAM107B DBF4 EVA1A TMEM100 CHRM3 ARPC3 TGFB2 TMEM165 PHF19 DPP4 SH2D4A TNFRSF21 HSP90AA1 DIAPH3 CD40 CTSV SCG5 RAB5C FAM78A DLC1 NSG1 LIX1 TMEM163 MYH10 AURKB PLTP CDC42EP1 COL11A1 LMNB2 PDGFC CENPV SYNPO2 GOLM1 GJA1 ARSJ ATP1A3 IRAK1 MRPL18 HSP90B1 PCDH18 FGF1 LIF CNN3 SCG2 CLMP HOXB5 PPP1R14B LIPG RRM2 RAD51 TBX3 TNMD SLITRK6 NETO2 RLN2 CENPM CHRNA3 PDE3A ANXA1 ID1 GPR158 COL1A2 KLK6 SNRPB TGFB1I1 SCRG1 P3H1 GNG2 IGFBP2 LASP1 MCHR1 AKR1B1 THY1 LOXL1 HEY1 ADAMTS12 MMP10 OPTN IL32 CDKN2A EFS ELL2 SEC61B SOD3 TUBB2A LSM8 DLGAP5 MYL3 TNNI3 LPCAT1 CALCRL PLXDC2 RPP25 BSCL2 THBS2 FANCI LYL1 CKAP2L SP140L LSR ZYX RCOR2 FGF2 KLF5

Column: Table3.XLSX-Up_in_Control-gene
Caption: Click here for additional data file
Genes (647): EID1 EDIL3 CALR MYH11 TUBA1C TIMP3 PGAM2 UCHL1 LOX ZNF704 NPPB SRP14 ANXA3 C5orf24 ARL6IP1 REST NCAM1 DPP7 CALM1 NT5DC2 TRIB1 TPM3 ARPC2 CRYAB PKDCC PLD3 CENPF CDC42 ENC1 LMNB2 CLDN6 TERF1 SEPTIN7 CAV1 VASH1 ARF4 SOX9 CDKN2B MFGE8 ME2 ADAM19 DDOST TMED9 MYH9 NHP2 SLMAP TIMM8B PRDX1 ZNHIT1 TGM2 CALD1 NUCB2 PDAP1 MARCKS GYG1 EMP2 MT2A TGIF1 MAP4 BEX1 MYL12B XRCC6 SRSF7 MYOCD STMN1 CDH11 STMN2 ATP2B1 CCN2 RNF7 ACTG1 RPS23 GOLGB1 TAGLN2 AJUBA NGFR NAV2 MIF ACTR2 ACTG2 HMGB1 TIMP1 ITM2B ITGA3 ACTN4 MEST BASP1 CFL1 HSPB3 UPP1 HERPUD1 UBL5 HBD SYNPO SEC61B CIAO2B SELENOM PGRMC2 KDM5B DNAJB11 LAPTM4A ACTA2 PACS1 JUNB CKS2 NECTIN2 FHL3 PLAU MYDGF EEF1B2 VCP SH3BGRL3 HSP90B1 RPL18A COPB2 RPL22L1 JPT1 SMPX TGFBI SLC3A2 CTSV SORBS2 GUK1 TBCB ENAH RPL12 CDK2AP2 EIF4A1 WDR1 SSR4 FZD2 NEK7 PPFIBP1 RAPGEF2 SURF4 SLIT3 PSMD14 EIF5A NTM KIF5B CSRP3 RRAS RRAD RHOBTB3 NOL7 TTC3 PAM LSM4 IL32 ADAMTSL4 S100A11 AIF1L MYL7 RAB5C LAMB1 NME2 NUTF2 KRT8 KIFAP3 TMEM88 NEXN CAVIN1 MRPL52 HAND1 DLK1 PMEPA1 ARLN HNRNPA3 PAIP2 VCAN PRELID1 ACAT2 UBC SARAF NME1 TAGLN SORT1 H1-10 BZW1 PALM2AKAP2 RPL23 TMEM141 SIPA1L2 ITGB1 GHRH COL2A1 PRKAR1A CXXC4 ROGDI ENO3 GUCY1A1 BAMBI TUBB3 SELENOW ZNF706 PAFAH1B3 DUSP14 RERE DGKI NRP2 CCDC80 ETHE1 TUBA1B FKBP1A GABARAPL2 DSP H2AZ2 FLNC HEBP1 KRT18 POP5 EDF1 GNAI2 EMC10 ACTN1 CDC123 PRKAG2 MLLT11 YBX1 ANKRD1 RBM38 SAT1 RPN2 WLS BCL7C RABAC1 TMEM59 LEFTY2 HOPX TNNI3 CNN3 POPDC2 SRP9 HMGA2 FRMD6 SMARCC1 FRAS1 ITM2C RAB34 TMSB10 EXT1 SET CDH2 COL18A1 EIF1 FLNB MYL2 H3-3A ITGAV BMP10 ATP13A3 CAP1 RGS2 SYNPO2L CALM2 MT-ND5 PLS3 DAD1 DUSP1 PDLIM3 PDIA4 MANF SRP19 RND3 ADI1 PDIA6 PDIA3 PSMB3 UACA FZD7 HMGA1 NME4 GPC6 COL1A1 RFTN1 PLEKHA1 DLC1 TOP1 PDLIM1 SDF2L1 TUBA1A JAG1 DNAJB9 AURKAIP1 FHL1 HES4 CXXC5 MRAS ATP5IF1 APRT GSTO1 KRTCAP2 MACF1 DDAH2 MYH7 TEAD1 MLEC C7 SEPTIN11 DENND5B NET1 ITGA2 PHLDA2 OSTC MACROH2A1 DNAJC10 TNFRSF12A JUN CCDC85B MAGED1 VMP1 IVNS1ABP CNN1 SDC2 FIBP MID1 NBDY RPS26 APOE PRSS35 SEL1L PAWR ITGB1BP2 SHC1 SH3BGR RCN1 REX1BD MARCKSL1 HEG1 FILIP1 EBNA1BP2 GADD45GIP1 PRICKLE1 COTL1 YWHAZ CCDC34 ACTA1 PSAT1 MZT2B VKORC1 CALU SFRP1 LDHA BTG1 SH3PXD2A COL4A2 LRATD2 GNG10 CLIC1 NDUFV2 TCEAL9 LRRC75A KLF6 CD24 RNF181 TPBG C12orf75 STRAP COL5A2 RPS19BP1 GTF2I NPPA ACTN2 PAPPA TNNI1 PRDX4 TNNC1 TUBB6 LGR4 TMSB4X PPP1R14A ISYNA1 XRCC4 GDF15 SPCS2 ST6GAL1 CANX TMEM167A CAMK2D PRRC2B MPDZ SESN2 EPHA2 PALLD BZW2 CEP170 HACD1 FSTL1 PPIB PHLDB2 XBP1 DAG1 FBLN1 NUAK1 PNP SH3D19 FJX1 SERPINH1 CLPTM1L LIMA1 MDN1 SFPQ RPL36AL HIP1 CMYA5 EIF1B AKR1B1 TMEM14B BMP7 FKBP4 MYL12A AEBP1 GAMT CCN1 UBE2S CD63 ARPC3 VIM TUBB2B SPEG CD151 MGST1 CRELD2 ADPRHL1 CNPY2 GSTP1 ISOC2 SYTL5 INHBA ACTC1 ACTR3 CAPN2 SLC7A5 IFT43 IGFBP7 GLRX DNAJA1 JOSD2 MGST3 SRSF10 DPYSL3 WARS1 ASB2 HNRNPM PKIG LGMN KRT10 SEC13 EHD3 PDCD5 OCIAD2 ACTB PDLIM2 LMOD1 DNAJC15 LOXL2 ENTPD4 EXOG SMYD1 MYH10 PODXL KCNIP2 GYPC P4HB SEC61G CRIP1 RPS19 TMA7 DERL3 PGAM1 MSN TPM4 KDELR2 TYW3 RPS10 TMEM160 REXO2 HSPH1 FTL EIF5B SOX4 MEF2C SMS FSCN1 COL4A1 SPP1 GADD45G MAP1LC3B LSM3 FBLIM1 KCNMA1 SVIL NAV1 HOMER1 IER3 SLC22A23 TMED2 SESN3 PDGFRA CRABP2 CALB2 RASAL2 CDC42EP1 SELENOH ANXA1 EMC6 SSBP1 SSU72 DYNLT1 ATXN1 LAPTM4B SKIL HLA-A LOXL1 RNF115 MYC PCDH7 TRMT112 RGS5 FILIP1L UBE2J1 TPM1 PFN1 PDLIM7 SLC26A2 GJA1 UBB COL1A2 PABPC4 CELF2 RAB3IP AHNAK LRRC49 PKP2 LIMS1 HYOU1 PTMA G3BP2 IGFBP3 MMP2 MMP15 CD59 SLC16A1 CADM1 TMPO FN1 AMOTL2 ANXA2 TRAPPC1 YBX3 CCDC50 TPM2 CDC42EP3 CLSTN2 CETN2 RPL29 CKB PCGF5 NDUFB11 PSMA7 HSPG2 SLC38A2 F2R RAI14 C1orf198 DAAM1 LY6E CYBA H3-3B FLRT2 MYL6B SRM FTH1 RHOA LUM LMOD2 CCND2 TNNT1 GPRIN3 OAZ1 HMCES IGFBP5 UGCG PITPNM1 GADD45B JTB TJP1 XPOT CSRP1 SPTAN1 COA4 BMP2 NES HSP90AA1 DDX21 PTTG1 ARHGAP10 A2M SCAF11 PEA15 HSPA5 RAB31 RBM8A CXCL12 APLP2 HBEGF THBS1 S100A10 ATP2A2 RBPMS TUBB4B IGFBP6 DYNLL1 MICAL3 MTCH1 TXNDC17 ARRDC3 ASS1 MASP1 ELOC HSPB1 SELENOK TMED10 CCT2 BEX3 SSB RBFOX2 SERPINE2 ENY2 GNG12 COL5A1 POMP RHOC NDUFB3 DBN1 SLC35B1 SERP1 SH3BP5 TNC S100A13 UGP2 CSRP2 SPARC CNN2 TUBB RHEB PTTG1IP

Column: Table3.XLSX-Up_in_KO-gene
Caption: Click here for additional data file
Genes (346): NAPA YAP1 KLF6 EEF2 HERPUD1 ITM2A SEPTIN6 PCBP1 SESN2 VWDE CRIP2 COX7C MYOZ2 PLAT TP53 CDC42EP5 FTL BRI3 MT-ND6 KIF1A EEF1A2 LMO4 CYP51A1 TRH MDK CORIN SLC3A2 HSPB7 FITM1 MDH2 ATP5F1A ENTREP3 PKM ABLIM3 ARHGEF2 TRIB3 ID3 FBXO32 TSPAN32 LDLR ANK2 MTDH FADS1 LBH MFGE8 SCP2 GLRX5 SCD PLN ATP5F1D ID4 MDH1 ATP5F1B RBPMS2 SC5D SYNE2 GPX3 CYC1 LSS RGS5 MT-ATP8 RHOQ MT-ND2 HSPA9 ATP5MK PARM1 B2M EPRS1 PDHA1 MYZAP FTH1 BLVRB TNNT2 SOBP MT-ND5 TPI1 NDUFV1 COX6B1 TECRL MT-CO2 NUPR1 NREP UBE2M ACTG1 CKM MYH7B IGFBP2 PCYT2 SGPP2 G6PD ANKRD9 NDUFB1 LONP1 FXYD6 COX5B WSB1 G0S2 PTPRK NUDT8 PEG10 INSIG1 APCDD1 LRRC10 HAND2 NFE2L1 VCAM1 MAP2K2 TRIOBP MYOM1 MEF2C NIBAN1 NDRG2 UBC NDUFA1 EBP MT-CO1 DHCR7 STARD4 CREM MT-CYB PSAP PDGFD ATP5MC1 ASPM C6orf62 ATP5MC3 SUCLG1 PPP1R12B RCAN1 PRDX2 PLXNA4 FASN BTG1 HIGD2A MT-ATP6 AKR1A1 MYBPC3 GADD45A VEGFA MAFG EXOSC6 ATP5ME CITED4 FABP3 ATP5PO LAMA1 GOT1 UNC45B NID2 ATP5PB COX7B MT-ND4L ACTB ZFP36L1 FLNC PPP1R1A PCK2 IDI1 DCXR EIF4EBP1 MT-ND3 LDHB EIF3K MSMO1 RPS28 MT-ND4 SLIT2 MYL4 CENPF COX4I1 CEBPB ID2 MLF1 GABARAPL1 TMBIM6 SMC1A NID1 PLD3 IGFBP5 CHCHD10 UQCRFS1 MSI2 FDPS MYL3 NMRK2 TARS1 ACOT11 GNG11 ELOVL6 ENTREP1 UNC5B FNIP2 NDUFB5 ANGPT1 ACTA1 BMP5 NDUFB9 ASAP1 NEU1 RNF187 HRC CDKN1C NDUFS7 CBX4 CREG1 ANK3 SHMT2 TCF21 KAT6B PSAT1 ACSL3 TMOD1 C1orf105 AASS ATP5PD COXFA4 WNK2 MYH6 TCEA1 BEX2 MAST4 KRT19 MAP1LC3B GOLIM4 EIF3L HMGCR ARG2 SLC1A4 FHL2 GAPDH LMO2 LAMA2 BAALC PYGB LPIN1 MT-ND1 TSPYL2 GSTM4 SDC3 TCEA3 ASPH GHITM CEBPD PAM IDH3A IDH1 ATP1A3 RRM2 ACSS2 COL6A1 SEC11C SLC25A5 NDUFA6 ACAT2 SCAMP3 PYGM COX8A UQCRB EPB41 DSP IRS2 FDFT1 KCTD12 ACLY SFRP1 PRDX1 SLC7A11 ACO2 RPS27 CEBPG HMGB2 TTN SAT1 COX5A VEGFB DDIT3 PGAM2 COL6A2 MYL7 SDHA ATF4 ID1 SLC38A1 INHBE RTN4 H4C3 MVD MXRA7 UCP2 SQLE TOP2A TFRC GBA2 NKX2-5 ETV1 MT-CO3 HMGCS1 ATF5 FREM2 MTHFD2 DUSP6 CS HES6 DDIT4 DMAC1 UQCRC2 MKNK2 NEFL CLIP1 NFIA UQCRC1 IRX2 GPT2 SLC25A6 ASS1 TMEM97 UQCRH SH3KBP1 LAMB1 SOD2 TSC22D3 UQCR11 CRIP1 ZFAND5 MB TNNI1 WARS1 ATP1B1 BMP2K PABPC1 PKIB CHAC1 NR2F2 IARS1 PTN SPHKAP VCAN TM7SF2 ALYREF FBXL22 GPI RYR2 LPCAT4 CLIC4 CYCS PRKAG2
